Paper: PMC11639597
Source: Rummagene, which extracts columns of genes from supplementary tables. Genes are given as human symbols even where the study used another organism, and not in the table's order.

Column: DataSheet1.docx-0-Genes; DataSheet1.docx-3-Genes
Genes (8): CYP1A2, HTR2A, HTR1A, CYP2B6, SLC6A4, CYP2C19, CYP2D6, ABCB1

Column: DataSheet1.docx-2-Gene
Genes (5): CYP1A2, HTR2A, HTR1A, SLC6A4, ABCB1
